Paper: PMC4257664
Gene lists read by software from the paper's tables and supplementary files (Rummagene). Names were converted to human gene symbols, whatever the organism studied; row order is not kept.

Column: pone.0114036.s001.xls-Sheet1-Unnamed_4
Caption: levels in pregnant sows (referred to hereafter as up-regulated genes) compared to non-pregnant sows (**Table S1**)  Genes with higher mRNA levels in maternal peripheral blood of pregnant sows compared to non-pregnant sows. (XLS)  Click here for additional data file
Genes (57): ACAN, ALB, AQP10, ARNT2, CCDC6, CDCA7, CDH13, CDK5R1, CDKAL1, CHGB, CPEB1, CPNE5, DCT, DUOXA2, EGLN1, F7, FCRLB, FLT1, FNDC3B, GADD45A, GAL3ST4, GALP, GPNMB, GPX6, GTPBP1, HKDC1, IFNGR1, JPH4, KCNE1, LHB, LPAR3, LYZ, MICU1, MMRN2, MTHFR, NOXRED1, NPAT, NPHP1, NR5A1, P2RY2, PCDH15, PDGFRB, PLTP, PPARD, RMDN3, RUFY4, RUSC2, RXFP4, SDHB, SIX1, SLC1A3, SPARCL1, TG, USP18, VSIG4, VTCN1, WDTC1

Column: pone.0114036.s002.xls-Sheet1-Unnamed_4
Caption: detected with lower expression in the pregnant animals (referred to hereafter as down-regulated genes) (**Table S2**)  Genes with lower mRNA levels in maternal peripheral blood of pregnant sows compared to non-pregnant sows. (XLS)  Click here for additional data file
Genes (26): ACOT4, ADGRG1, ANAPC13, BIN1, BLOC1S5, BTRC, CBR1, CD3D, CD8A, DDI2, LMO3, MLYCD, NEK3, PITPNM2, RAB3A, S1PR5, SMAD3, TBC1D7, TMEM254, TPRKB, TTF2, UCHL1, UPK3A, VWF, WHAMM, ZNF672
